Paper: PMC555591
Source: Rummagene, which extracts columns of genes from supplementary tables. Genes are given as human symbols even where the study used another organism, and not in the table's order.

Column: 1471-2148-5-22.nxml--Gene
Caption: located on LCRs. No other complete cytosolic SULT genes were located on LCRs, but **2**  Duplication Status of SULT GenesSULT1A1, phenolSULT1A2, phenolSULT1A3, dopamineSULT1B1SULT1C1SULT1C2SULT1E1SULT2A1, DHEASULT2B1SULT4A1
Genes (9): SULT1E1 SULT1A1 SULT1A3 SULT1B1 SULT1C2 SULT1A2 SULT4A1 SULT2B1 SULT2A1
